Paper: PMC11519602 (part 1 of 2)
Source: Rummagene, which extracts columns of genes from supplementary tables. Genes are given as human symbols even where the study used another organism, and not in the table's order.

Column: 41418_2024_1333_MOESM1_ESM.pdf-22-Primary_Antibodies
Genes (5): GDF15, TCEAL1, GAPDH, FRMD6, IGFBP3

Column: 41418_2024_1333_MOESM3_ESM.pdf-0-Unnamed_0
Genes (30): TMC7, PTPDC1, DMD, LRR1, EFCAB13, PEX13, TP53INP2, PHGDH, PRPF6, NFKBIL1, SMIM34, WNT4, SESN3, ZNF75A, COMT, GUCY1A1, STRA6, JAG2, SLC29A4, FHL1, PDZD2, ANOS1, ZNF91, ZBTB34, ANO6, HSD17B6, KCNMB1, FUT1, RBM48, HSF4

Column: 41418_2024_1333_MOESM3_ESM.pdf-1-ARGLU1
Genes (41): CLPTM1, LRSAM1, HAT1, ASH2L, GSTCD, ATP2C1, COPG1, CBX3, ARSK, TMEM44, TEP1, AGO1, CDC42EP4, TOP1, BRD9, ZC3H18, NOL9, SPOP, UNC45A, NUS1, WDCP, PNPLA2, CCAR2, TRABD, YAP1, PDLIM1, SLC60A2, ERAP2, PHC3, ZMYM4, RBM18, EFCAB14, FXR2, GPN3, STK4, SIRT1, RBBP9, APPBP2, MAFG, TIMCC, TRIM16

Column: 41418_2024_1333_MOESM3_ESM.pdf-2-XRCC5
Genes (36): NEDD1, BUD13, MLKL, NTHL1, CEP128, STRIP2, PTPN3, RPL39L, MRM3, ZNF180, MASTL, FAM107B, ARHGAP11B, G3BP1, PSME3IP1, SLC19A1, DUT, BRI3BP, FANCE, GLE1, GINS4, NDUFA2, ZNF823, RAET1G, DIPK2A, KCNK6, MYDGF, HMGXB4, DTNBP1, EMB, ACSS1, NUP93, COA1, CCDC93, TRAF2, AGFG2

Column: 41418_2024_1333_MOESM3_ESM.pdf-3-PTGES3L-AARSD1
Genes (35): BCL9, ADAMTSL3, SDHD, MRPL45, ALDH3B1, KIDINS220, TMEM175, GARIN1A, ALKBH1, H4C5, FHDC1, NEFH, U2SURP, EEF1AKMT2, LMLN, KLHL28, PCDHB9, CPPED1, ST3GAL5, TAC3, PIMREG, CEP78, KHDRBS1, STARD13, GCDH, HMGB3, ELMOD1, ZDHHC17, HPCAL1, XRN2, RNF166, TBC1D12, RPRD1A, MRM2, ATR

Column: 41418_2024_1333_MOESM3_ESM.pdf-4-DDX55
Genes (37): ZFHX2, NUP188, PAPSS1, RIOK3, RAB9B, ZNF605, ADI1, TEX2, PLOD3, HPF1, DDIAS, ARHGAP24, WFS1, RAB43, TNIK, ACOT1, TTC9, SLC44A3, CHD9, ISLR2, NTN1, ZNF708, FASTKD2, SMARCD2, LNPK, SLC25A10, ENDOV, ROCK2, DSG2, LRP1B, TTF1, CSTF1, SLC4A2, TMEM268, RPA1, MBP, ZFPM2

Column: 41418_2024_1333_MOESM3_ESM.pdf-5-AL136169_1
Genes (38): SAMD9L, APOD, UBE2O, PAPPA2, MEIS3, CHEK1, NAE1, PKNOX2, HNRNPU, MMP15, CTCF, SLC22A31, SUV39H2, C2orf69, USP4, CD96, TMEM222, FHIP1B, DOK6, TCHP, TSPAN33, ANKS1A, DHX36, NLGN1, SEPTIN6, MXRA7, PIR, RUMY2, DHX29, GLUL, ANAPC7, PLIN2, CPNE3, LRFN4, CCDC180, PLEKHG1, LPAR2, PCDH1

Column: 41418_2024_1333_MOESM3_ESM.pdf-6-SNUPN
Genes (38): CDKN2C, ZNHIT3, MED24, IPO11, ELP1, PMPCA, MFAP1, CTHRC1, PEX19, DMTF1, ATAD2B, GINS2, NKD1, JRK, SARDH, MROH1, ROBO3, TBC1D9B, PFKM, PTGES3L, RAB4B, NELFCD, COX4I1, PRPF40A, IMPG2, ZNF503, LY6K, IGSF10, RFNG, HNRNPH2, TCF4, MRPL2, COLGALT1, IDH3B, NNAT, ITPR3, SFXN5, SCAF8

Column: 41418_2024_1333_MOESM3_ESM.pdf-7-TEX30
Genes (39): PCDHGB3, CTDSP2, AKR1B10, KCNC3, KDM4C, ANKRD26, VRK1, GINS1, GRHL1, MXI1, SLC4A11, RUMY3, ABHD11, TMCO6, NOMO2, ZDHHC9, ATP1A2, GALE, HLCS, PARP8, SLC30A1, SFSWAP, AGPAT1, TMSB15A, ARMCX3, CCND2, ENTPD5, IRAK2, ALG11, ADGRG1, TSPAN14, HDGFL2, TSLP, FLRT3, UQCC1, SERPINB6, CIP2A, EXOSC9, MPV17

Column: 41418_2024_1333_MOESM3_ESM.pdf-9-PCDHB8
Genes (41): CENPW, NR1D2, SAMM50, CDA, IFI44L, TOPBP1, CTNNBL1, IGF1, FMNL3, PGA5, KMT5A, ZNF768, BMP2, TP53I3, POLE2, TSR2, NUBP1, SH3BP2, SNX2, PCDHGA6, DIAPH1, COL26A1, ID4, FBXO10, H2BC5, ZBTB24, SHOX2, PRRX2, CSTF2, MMACHC, YJEFN3, EML1, ATRX, ADAM8, ACTL6A, LARP4, DHX57, VPS26A, BBOF1, NALCN, RAD18

Column: 41418_2024_1333_MOESM3_ESM.pdf-10-SGMS1
Genes (37): NPPB, INPPL1, SGCG, HYPK, PHLPP1, TDO2, MUC19, MYO18A, COL21A1, PPM1E, ITIH5, HSPA6, TNFSF18, EFHD1, ACTN2, PCDHGA2, MYH11, CHRNB1, CSTA, CCNA2, NRTN, AP3M2, INHBE, P2RX1, SLC2A5, TG, ASIC4, NDUFS3, MYL4, PNCK, TBC1D3C, TRIL, PRR11, FMO2, KANK3, SLC7A4, KCNJ6

Column: 41418_2024_1333_MOESM3_ESM.pdf-11-PCDHB6
Genes (38): SULT1C4, RORA, RBP1, ARHGAP9, C4A, DHRS3, PCDHB12, HGFAC, ABCB1, XAF1, INMT, H2BC18, SLC2A4, WNT2, ENPEP, ASXL3, PCDHB15, CCDC68, PARM1, FGF11, FRY, SERPINI1, FLACC1, H3C6, P4HA2, OSR2, NCAM1, CA9, ARHGEF3, C1QL1, RAB27B, PCDHB3, ANK2, ULBP1, EXTL1, TYRP1, CMKLR2, RFTN2

Column: 41418_2024_1333_MOESM3_ESM.pdf-12-AC005618_1
Genes (30): EDIL3, SLC1A2, SGPL1, GALNT16, PIK3IP1, SPINT2, PCDHGA5, RHBDL1, MEGF6, MAN2A1, ZNF596, BACH2, OGT, ZBTB46, HTR2B, SLC2A14, ISL2, NTM, TSPAN13, BGN, TP53INP1, PPFIA3, ABTB2, IZUMO4, P4HA1, SORCS2, MAP2K6, PIK3C2B, GCNA, KIAA1958

Column: 41418_2024_1333_MOESM3_ESM.pdf-13-BSCL2
Genes (30): RCOR2, HECTD2, VWCE, TBC1D3L, SUSD6, FAM43A, ZCCHC18, CERS5, LPCAT2, TMEM119, PCBD2, PCDHGB6, ISCU, TUBE1, CCDC144A, TET3, MAML3, TTLL7, ATP9A, PCDHGB2, CHPF, SOX6, MAPK8IP3, STBD1, PMEPA1, HOXB4, MUC1, GSDMB, SEMA3C, DNAJB9

Column: 41418_2024_1333_MOESM3_ESM.pdf-14-AC005261_2
Genes (38): KCTD7, SPACA6, ZNF292, TEPSIN, RTN2, B4GALT5, TRPM4, ECE1, SUCO, ENDOD1, KDM6B, NPIPA9, NRBP2, MZF1, ANKRD44, RABL2B, VEZT, CPSF4, LYNX1, ZBTB40, TMEM135, ZNF84, HOXB3, PRKG1, KLHDC8B, EPHA4, EIF1B, ADAM10, PHTF1, ZNF337, DNAAF9, TMEM41B, TMEM184C, RNF146, LZTS3, ALG9, SLC35H1, DNHD1

Column: 41418_2024_1333_MOESM3_ESM.pdf-15-SYVN1
Genes (42): RCOR3, KIFC2, PLP2, CALCOCO2, PIK3C3, INPP5F, AUP1, SRGAP2B, FAM3C, CEP120, TMEM120B, XRN1, ZNF621, FZD8, ZNF37A, KLHL29, BRAF, ETV5, CHPF2, SELENOM, SLC38A5, ARL10, ZSWIM8, TBC1D17, B4GALT3, BSDC1, BFAR, DNASE1, ZFP90, PIGS, ARRDC3, CYB5R1, MTHFR, ABCB10, KLHL42, CCNT2, PHYKPL, TMBIM1, SPHK2, ZRANB2, ZNF521, CALHM5

Column: 41418_2024_1333_MOESM3_ESM.pdf-16-RALGDS
Genes (42): PCNX4, MBOAT2, WWTR1, IGFBP6, TNKS, THOC5, MARS1, IRF2BPL, CHD1, LAPTM4B, ACO2, NFX1, PLEKHO2, PGAP6, UBE2Z, DIS3, HADHA, QRICH1, SLC4A7, JAK1, PBRM1, CNPY2, PRRC2B, PHF12, CASC3, DHX16, TRMT1, TOP2B, ADAMTS6, SBNO2, GIGYF2, MMADHC, CRAT, SAFB2, PLBD2, NPIPB5, VEZF1, CPSF6, DPP3, RBM17, XPO1, RPN1

Column: 41418_2024_1333_MOESM3_ESM.pdf-17-HCFC1
Genes (42): TTC19, SMPD4, CUL2, KLHDC4, RAB11B, PKNOX1, POM121, H1-10, NDUFV1, VPS35L, WDR7, TAF6, CDK14, OAZ2, FUS, DGKD, MLH1, CDC23, NBN, RBBP5, MAP2K4, DROSHA, RANBP3, SCAF4, DPH1, CUL4B, RAB11FIP1, GRK2, PCCB, MAML2, SLC17A9, SALL2, RAB11FIP3, PITPNA, MAD1L1, WWP2, MICU1, PCID2, RBM27, CC2D1B, NOP9, METTL2B

Column: 41418_2024_1333_MOESM3_ESM.pdf-18-ECD
Genes (42): LDLRAP1, PCIF1, RARG, SUCLG1, CUEDC2, PLEKHG5, EIF3A, VEGFB, EED, UTP11, TTC4, NGRN, ATG7, SCLT1, NELFA, TRUB2, ALDH7A1, DUS3L, MTREX, TSN, DOK4, NUBP2, VPS72, RPUSD4, TEAD1, TTC7A, GTF3C5, DDX39A, ERCC3, CERK, CLIP2, ECI2, CSTF2T, GNPDA1, CBLL1, THADA, PPIG, SNW1, DCAF1, MPG, MED14, KIAA1143

Column: 41418_2024_1333_MOESM3_ESM.pdf-19-OBI1
Genes (42): ATP5MG, MRPL16, BAZ1B, CDKN2AIP, ZSWIM9, MRPS18B, SACS, UCHL5, RPUSD2, CNTLN, FBXO17, SHKBP1, DHX30, TFAM, RNF8, IWS1, ARHGEF19, TTLL5, MFF, SAP130, WTAP, CCP110, LOXL1, FLI1, TRMT5, TMEM200B, CENPB, POLR2G, NEU3, GMPS, LSM14B, CNOT9, PPP1R13B, BCS1L, BAD, UTP6, RBMX2, ERAL1, BST1, ARHGEF10L, MRPL10, CNOT10

Column: 41418_2024_1333_MOESM3_ESM.pdf-20-MTERF3
Genes (41): CCDC51, NUP153, DARS2, SNAPC2, SLC39A3, AFG2B, QSOX2, CDC5L, TUBGCP3, UTP15, RPP30, DHRS11, SNRPA, CCDC136, RFC1, FAH, DAGLA, GCFC2, SELENOH, BARD1, NUP85, PDE4A, SUPT16H, FAF1, MCMBP, CASP2, NDE1, MGMT, SENP1, CLCN4, KCTD17, KAT14, SAAL1, KCNJ2, CELSR2, BDNF, FECH, PRMT3, TRAPPC4, TFB2M, ASMTL

Column: 41418_2024_1333_MOESM3_ESM.pdf-21-SRBD1
Genes (40): MRPL1, ZNF551, SIGIRR, TDP1, DAZAP2, PSME1, SAMHD1, RSRC1, TUBGCP4, GALK1, CLN6, COA6, TMEM177, SIMC1, APOO, CCDC138, DCLRE1A, CEP131, MCRIP2, KBTBD6, BUB3, CABLES2, SAC3D1, UBALD2, NEK4, NAF1, RHNO1, PNPT1, IRS1, MPLKIP, SNIP1, TMEM201, ANAPC1, CDH4, GPATCH11, NIF3L1, H2AZ2, TTYH2, USP13, ANP32B

Column: 41418_2024_1333_MOESM3_ESM.pdf-22-GSTO1
Genes (38): BRIP1, ABHD17C, HYLS1, RFC4, DCLRE1B, STRBP, PFAS, XTBD1, TOE1, NUDT11, MMS22L, FERMT1, STARD8, SMIM43, HAUS1, PXMP2, ACOT11, CEND1, ZNF530, TSLIG3B, CNRIP1, WRAP53, SRGN, ZWILCH, PMEL, HIRIP3, GMDS, SMC3, GRAMD1B, BCL2L12, UMPS, TAF5, KCNAB3, UNG, SPA17, HAUS4, CENPO, DHODH

Column: 41418_2024_1333_MOESM3_ESM.pdf-23-STX1B
Genes (38): CENPN, VAMP5, NUDT1, BIRC3, KNSTRN, TEDC1, MNS1, PRIM2, CENPX, CKS2, RUMY4, MCM6, PSMC3IP, DBF4, RFC2, GINS3, CEP72, GMNN, RFC5, FANCB, SLC29A1, SFRP1, FN3KRP, STEAP1B, DSCC1, SLC37A2, DHFR, SPINT1, KPNA2, PRPS2, TIPE1, AVPI1, TIPIN, NAV2, ARRB2, CD68, RPA3, CCNE1

Column: 41418_2024_1333_MOESM3_ESM.pdf-24-CENPI
Genes (37): CENPK, MYB, RFX8, MCM10, NTSR1, ANXA10, THSD8, NCAPH, PKP3, MYBL2, SGO1, ASF1B, CENPH, CENPM, SHCBP1, CDT1, SKA3, CHAF1B, RAD51, ZNF367, MND1, PSG1, AURKA, S100A2, TCF19, ZNF207, SACK1D, SPC25, HASPIN, PPIH, MTFR2, CDKN3, MAGT1, SAPCD2, TRIP13, CLMB, DTL

Column: 41418_2024_1333_MOESM3_ESM.pdf-25-CCDC17
Genes (37): CEP83, BMS1, NOP53, METTL1, SOS1, FBLN7, TNIP2, MFHAS1, AHCTF1, KNOP1, FSD1, ARHGEF37, ESYT2, CAST, GREP1, URGCP, DUSP22, SFXN2, CYB5A, YPEL5, TUG1, WDR75, SLC6A7, TUBG1, DACT1, MRPS26, DCK, CHD7, KCNK3, RC3H1, ZNF419, VSTM2L, TMEM70, AUNIP, DENND6B, OIP5, SCN2A

Column: 41418_2024_1333_MOESM3_ESM.pdf-26-NFKB1
Genes (40): THRAP3, SUCLG2, SECISBP2, JMJD1C, TMEM52B, SHMT2, GRIPAP1, PRXL2B, REEP3, COXFA4, ALPL, KBTBD4, ZBTB9, CNNM2, ATG9B, NCOA4, TSPAN3, UNC13A, NDUFS7, COMMD1, HIBADH, CALML6, PKD2, SORD, ALDH1L2, NCOA7, RBBP7, PTGR1, FAM120B, CEBPZ, FGFR1OP2, SLC30A4, CCDC34, SFI1, BCLAF1, SRRT, WBP4, CDCA7L, EVI2A, POP5

Column: 41418_2024_1333_MOESM3_ESM.pdf-27-AQR
Genes (40): C12orf43, CYC1, TBCD, PFDN5, ASTN1, CNTNAP3B, FAM13C, NIBAN3, SRD5A3, MIB2, MRPL28, BRD7, PREB, UBC, NR2C2AP, AAR2, RIF1, LRRC66, AKAP13, N4BP2L1, PCDHB2, NUDCD3, FAM219B, ADAMTS14, SULT1E1, UBIAD1, PCDHB7, OPCML, RASGRP2, NEIL3, MRPL35, SLC35B3, CCDC88A, TRIT1, ERI1, TNFRSF25, OGA, AQP1, NCAPH2, ARID4A

Column: 41418_2024_1333_MOESM3_ESM.pdf-28-NIBAN1
Genes (40): DPYSL2, MLLT1, ELL2, IL18BP, NUDT21, CDCA2, S100A4, RNF220, PLRG1, WDR70, TMEM208, TRIM26, KIF21B, BZW1, CLCN5, BMPR1A, ZNF221, ERLIN2, COXFA4L2, EP400, LUZP2, DLD, PLEKHG4B, ARHGAP26, LAMP3, UPF3B, CD276, DACT3, VPS26B, GUF1, SYNGAP1, SOX5, ATP2B1, CFI, LOC107983987, APH1B, SMN2, KIAA2013, LAT, MYADM

Column: 41418_2024_1333_MOESM3_ESM.pdf-29-LRRC8E
Genes (41): ZNF506, FGFRL1, NAP1L4, HNRNPH3, IKBKG, TMEM267, SLC35A3, CDCA4, TMEM219, TNFRSF6B, F11R, SPRY3, PDCD4, RABL2A, CNTROB, SYT7, RPL22L1, CSDC2, ALG12, MBD5, TNPO3, CDKL5, GBP3, NOL8, ST3GAL2, ERCC6L, WDR36, PSME2, UBAP1L, REPS1, PIDD1, MOV10, ZMYND19, CKS1B, SELENOS, PGA4, POMT2, MZT1, NUP54, PHF19, HM13

Column: 41418_2024_1333_MOESM3_ESM.pdf-30-SNAP29
Genes (37): DNM1L, C5orf34, MRPL54, DTX1, MCM8, PCDHGA3, LPCAT3, NR2F1, TELO2, TRAPPC9, ZNF432, DENND5B, PLEKHG3, RFC3, LIN9, PARPBP, ERH, POLRMT, TAF10, GSR, CHRAC1, TYRO3, INO80D, NUFIP1, IL17RE, RNF168, AMOT, ZC3H4, SASS6, CPSF1, UBR7, TMTC1, MSC, GATA6, ATP13A1, IL6R, PYCR2

Column: 41418_2024_1333_MOESM3_ESM.pdf-31-CD44
Genes (38): CTR9, AKAP1, LOXL2, AP3B1, TMEM115, FAM162A, FGD4, SNRNP70, BABAM1, SH3BGRL2, PELP1, NELFE, YDJC, PCDHB10, CLASP1, OAS3, P2RY11, ARHGAP21, PIK3CD, CDS2, RNFT2, NSF, SALL1, SLC25A5, SLK, YARS2, CHMP7, TFAP4, KANSL1L, LCLAT1, NCOA1, HSD17B12, SVIP, ATP13A2, C2orf66, SKA1, ITPR2, IMMT

Column: 41418_2024_1333_MOESM3_ESM.pdf-32-NUP35
Genes (38): ATRIP, RALGAPB, LAMTOR1, ZBTB37, HECTD1, POR, TMEM35A, YIF1B, MED25, PLEKHA8, UBE4B, PRMT6, RCL1, CDK11B, ESCO2, NOA1, LONRF2, MRPS23, RBBP6, CENPA, MRM1, PATZ1, PRXL2A, TTLL4, KCTD15, CWC22, FSCN2, PKN1, TSC1, PDCD1LG2, TMEM237, UBTF, VPS13B, ACER2, GPR37, CEP85L, POLR2H, TMEM87A

Column: 41418_2024_1333_MOESM3_ESM.pdf-33-SEPTIN10
Genes (40): PCGF5, PCDHGA7, MCUB, COX6A1, ECPAS, DIPK1A, RIOX1, SUSD5, EMP3, EGF, STAG2, STEEP1, OXCT1, FAHD2A, FRG1, SMG9, CABIN1, ALMS1, HAUS8, MCFD2, FOCAD, CEP20, CAMTA2, FLOT2, WDFY3, DDIT3, ZNF93, IDS, ACAP3, SLC10A7, ZNF507, AKR7A2, RTL5, CXADR, ENY2, RMI2, DMAC1, CERT1, PLEKHH3, SUFU

Column: 41418_2024_1333_MOESM3_ESM.pdf-34-GRIA4
Genes (36): PYCARD, MBTPS2, RGS16, CKAP5, ATL1, IGDCC4, TMCO4, TNKS2, TLE2, PRSS53, MAP3K6, ZNF688, PINX1, ABCA12, LZTS1, RGPD2, RTCB, RAB33A, NRSN2, GLG1, LSM3, CHD1L, EFL1, LRRCC1, UCK1, BLTP3B, TMED5, EXOSC6, CCDC9B, MTRFR, TEX10, ENTPD1, DIAPH3, GPS1, GTF2F1, INTS10

Column: 41418_2024_1333_MOESM3_ESM.pdf-35-ASTN2
Genes (41): ANP32A, MOGS, POPDC1, DONSON, TMEM117, JAG1, PGF, ZC3H14, ACVR1, NOC3L, SCRG1, YY1AP1, RGL1, PRKAB1, ALDH18A1, ATOSA, SIVA1, NEK2, TMEM156, COL2A1, ARPIN, HIC2, FAM20B, COA3, POC1A, SMARCC1, ERV3-1, SYT16, DHPS, DDX18, ASNS, HNRNPL, TRAK2, CYB5R3, GOLGA8O, MIA2, LSM8, ZNF561, CALR, SIM2, SMC1A

Column: 41418_2024_1333_MOESM3_ESM.pdf-36-AC040160_1
Genes (38): ZNF239, MMP11, INTS1, HSP90B1, CWF19L1, GGCT, NARF, KDM1A, STARD10, RASGRF2, ZNF185, MTRR, ZCRB1, FPGS, FGL2, RRAD, CDX1, CHSY1, COL25A1, CDCA5, RNASEH2A, DPH2, WHRN, NBEAL2, UST, LRP10, CCDC47, NPTXR, NCKAP5L, GPRIN1, NBPF8, DLST, DVL3, CEMIP2, RNF130, TENT4A, ZBTB38, ACP3

Column: 41418_2024_1333_MOESM3_ESM.pdf-37-BICD1
Genes (39): IL17RD, MYO15A, LCMT2, FEN1, POLR2B, IVD, ARF5, QSER1, NFS1, NPTN, SH3KBP1, SYT1, SSC5D, KCNT2, HELZ2, PCDHB13, MED22, CEP55, ZNF195, SUV39H1, ZFYVE1, TRAP1, FOXRED1, NUP37, LAS1L, SLF1, OGN, LY6E, ARL2, SRRM1, STT3A, DDX23, SMYD5, AKAP8L, DUSP8, SHQ1, CKAP4, MMP10, DCUN1D4

Column: 41418_2024_1333_MOESM3_ESM.pdf-38-PCSK7
Genes (35): TSHZ1, CHRNA1, CBR3, FOXE1, MEF2A, KMT5B, VMA22, RPAP3, VDAC3, OTUB1, MAN2B1, IL27RA, SDC2, SMARCD3, RIGI, ABHD4, PIM3, MRPS25, SOS2, FBXO45, PHKA2, AIP, ZNF395, FOXP2, LARS2, C11orf68, MRPL14, CENPQ, RFWD3, RASSF3, DERL3, TGFBR2, GRIN2C, MPHOSPH9, HAUS2

Column: 41418_2024_1333_MOESM3_ESM.pdf-39-VMP1
Genes (41): PRKAR1B, GPER1, SHLD2, UBL7, CD2BP2, SPARC, TIMM23, PPP2R5C, VAMP3, RPIA, ARHGAP19, TRIB2, PLEK2, TEAD3, ALDH16A1, KAT6A, CCNL1, NPC1, FARP1, ASIC1, TAF9B, TMEM167A, MACROD1, SHC4, CLSPN, BCL7A, DNAJC9, POLR1B, STK17A, NXF1, CLDN12, EXOSC10, CHERP, EFHC1, IFITM2, MOB1A, DNTTIP2, APEH, SH3PXD2A, RAD9A, TOMM7

Column: 41418_2024_1333_MOESM3_ESM.pdf-40-GATA2
Genes (38): TRIP12, RUFY1, NXPH4, DYSF, EPS15, CSRNP2, DTYMK, SLC23A3, UBE2T, TIMM10, APPL2, LGALS3, VGLL4, TNK2, JPH2, MRPL43, TALDO1, PCDHB16, SUPT20H, ASB1, IQSEC3, SS18, ITGA9, DHX9, RASL11B, CTPS2, BLOC1S1, ANP32E, TMEM106C, SRSF7, QDPR, HMBOX1, DHX15, HEBP1, ABI3, ERO1A, DYNC2I2, YJU2B

Column: 41418_2024_1333_MOESM3_ESM.pdf-41-IL1RAP
Genes (38): COPB2, ZNF587, RGS12, DNAI3, ATG4A, ATG3, FUT8, DNA2, AGO4, AIDA, OSGIN1, PSENEN, FILIP1L, DDX27, CHMP2B, THOC3, RNF138, CMAS, COMMD9, NPIPA7, LRRC3, CCDC15, SPEN, UHRF1, PRKACB, ZFYVE26, NOL10, EIF2AK3, CYREN, RAB8A, POLR2D, SLC9A1, ANKRA2, SMC6, SUZ12, PDS5A, NRGN, FOXL2NB

Column: 41418_2024_1333_MOESM3_ESM.pdf-42-CCNE2
Genes (39): FAM171B, SNRPE, CORO1A, P3H1, SRI, CEP85, ADAMTS16, TXN, ANAPC13, TRIM27, PISD, CADM4, DUS2, APCDD1, VPS13C, NOL11, QTRT1, NDUFS8, SNRPA1, FIP1L1, TXLNG, POLR2C, MASP1, ALG1, PHF5A, METTL9, CIAO2B, NPAT, LRP3, DPF1, CWC27, UPF2, BTN3A1, SIDT2, KBTBD11, BANF1, KRI1, TLCD4, KLHL25

Column: 41418_2024_1333_MOESM3_ESM.pdf-43-KDM7A
Genes (40): HMCES, RCAN1, TTC27, APEX2, CARD9, RNPEP, PCDHA4, GCN1, NNMT, TRPC1, UBE2G1, BORA, SH3D19, CNNM4, BLM, MBOAT7, SLC39A10, FZD1, SAMD5, POGLUT2, MRPL58, MKNK2, ABL1, SMARCA4, PDE4C, PRPF31, HSD17B14, HARS2, RUNDC1, TMEM147, CIAO1, NAGK, RBM33, DSTYK, OSBPL6, TUBA4A, CENATAC, ARVCF, SLC35F2, DGKH

Column: 41418_2024_1333_MOESM3_ESM.pdf-44-PCDHGB5
Genes (39): PLPPR3, UQCRC2, RMI1, LYAR, AR, COL5A3, EFNB1, NAB2, CACNA1G, KLHL4, MAPKAPK2, USP24, ME2, COMMD3-BMI1, PPP5C, ESD, KIFBP, MRPS27, DEPDC1B, PCLAF, FOXS1, HPDL, HSPA4L, BMP1, EIF2AK1, SNX9, PIGG, ERI3, APOLD1, FYCO1, CSE1L, RNFT1, NECTIN2, NLGN3, XIRP1, CFAP298, MPHOSPH10, CUL4A, PBX3

Column: 41418_2024_1333_MOESM3_ESM.pdf-45-DAGLB
Genes (36): IKBKE, RAE1, GMIP, SLC3A2, MAPK1IP1L, HTATSF1, PSMD10, ORC3, PLCXD1, RHOBTB1, PTCHD4, PRPF4, REXO5, PLA2G15, ZNF841, SORBS1, TXLNB, ATG2A, GGT7, PDIA3, WBP1, PCNA, RILPL2, BID, BNC1, GPC4, RB1, SDF4, CACFD1, PIP5KL1, TICRR, CCDC74A, FBXL7, TRPS1, ODF2, USP1

Column: 41418_2024_1333_MOESM3_ESM.pdf-46-SLC35C1
Genes (40): APOBEC3B, PCDHB5, LRRC37A3, CDR2, ACD, CDCA7, KIRREL1, KIAA0586, HMGN2, WDTC1, MEPCE, PAF1, TRMT6, YIPF2, HSPBP1, NAT10, DGCR6L, EPM2AIP1, MCM2, ERMAP, NDST3, ATP6V0E2, NMD3, LEF1, ADAM33, CARS1, SKI, POLR3K, ERGIC1, CMTM7, C5AR1, BRWD3, SENP7, CCDC146, IPO9, ZMPSTE24, USP37, STAT5B, NAXE, MARCKS

Column: 41418_2024_1333_MOESM3_ESM.pdf-47-AL353807_5
Genes (42): FZR1, NDUFB9, PLPPR2, DDX3X, ADAMTS3, VGF, TMEM64, C18orf54, ARHGAP33, LYPD6B, PTEN, PPP1R3C, PIK3R1, ORMDL3, MYO10, TCTN3, EZH2, VKORC1, CHST12, FBXO5, RNF121, PDE1A, SOD3, POLDIP3, CLDN11, RHBDD2, COMMD4, XRCC2, PCDHGA1, OCLN, WHR1, CYP2R1, TMEM184A, NFE2L3, TTF2, TJP1, SART1, ING5, TTL, SLC46A3, ATP5PD, ZNF142

Column: 41418_2024_1333_MOESM3_ESM.pdf-48-TK1
Genes (41): ACTR8, COL5A1, SPOUT1, IGFN1, ACADSB, PEDS1, MAD2L2, MYCT1, DNAAF5, LRRC1, PTHLH, SAPCD1, ZNF473, AFF3, HTR1B, NUP43, A2M, SESN1, EHMT1, SLC8B1, FAM110A, PTGDR2, EIF3G, FZD4, TCOF1, HEMK1, MIOX, GREM2, C2CD5, PLN, GCLM, CHD2, RIN1, GAS2L3, CHRM2, ACHE, LAMC2, ASIC3, ITPRIPL2, SRP54, DOK3

Column: 41418_2024_1333_MOESM3_ESM.pdf-49-E2F1
Genes (39): BRME1, LAMP1, NOC4L, SRC, LRRC40, BAG4, ABCC10, MPND, TMEM200C, SRSF2, SBF2, ENO2, TRAF3, CYB5R5, MAD2L1, MYO19, CIB1, RBM19, LNPEP, NUP58, RNPEPL1, ARHGAP29, IL20RB, PHF13, DDX51, HACD1, RANBP2, PPP1R14A, CARS2, CDC25A, WDR81, S100A13, RALGPS2, UBE2C, HROB, CALCRL, B3GAT3, FAM111B, ZNF436

Column: 41418_2024_1333_MOESM3_ESM.pdf-50-TMEM41A
Genes (40): NUDT3, NPAS4, ZNF528, SYAP1, SFPQ, SNX5, PTPN12, ACTR1B, AGA, MSL3, CRNKL1, DIMT1, ATXN3, CEP70, TAGLN3, TNFRSF10C, NET1, MAST2, KCTD9, UBN2, LAMTOR4, HMBS, ARMC1, LRPPRC, GEMIN6, MFSD6, XPO5, ARHGAP11A, JAM3, TAP2, TMEM260, DCPS, FIBCD1, RAB7B, METTL16, SF3A2, GALNS, GEMIN5, PRKRIP1, TRAM1

Column: 41418_2024_1333_MOESM3_ESM.pdf-51-ZNF154
Genes (40): NPAS2, MAPK11, ERN1, TMEM43, ADAM15, MBTD1, ABTB3, SNRNP40, NUP98, NLE1, SKIL, ZNF226, SOX12, PPAT, BAG2, UBE2N, PTPN1, TNPO2, EXOSC2, CMSS1, DEPP1, BAZ2A, LRRC45, WDR74, TM9SF4, KCND3, CNP, COPS8, SHMT1, TET2, ORC1, CDK13, CLNS1A, TRAPPC2L, SHC2, RASSF1, ELOA, CPSF3, CCNB2, SCFD2

Column: 41418_2024_1333_MOESM3_ESM.pdf-52-TAP1
Genes (38): MFSD2A, FSD1L, GSTO2, FAM171A1, SLC40A1, CLN8, NBPF11, ATOSB, AGK, MGST3, LRRC2, RNF114, BRCA2, PDZRN3, TMEM106A, PITHD1, MAP3K14, TRAIP, PHF3, DYRK1B, DGAT1, ITPRIPL1, TTC3, BEST1, KLF4, TYMS, IRF1, DIS3L, GOT2, LIPA, SLC27A3, PTTG1, DCAF4, HADH, UTP14A, ABCF2, IREB2, NCEH1

Column: 41418_2024_1333_MOESM3_ESM.pdf-53-LARGE1
Genes (38): DAAM2, USB1, H4C8, SNX12, SLC4A8, MRPS2, ANKLE2, GJC1, AZIN2, SYNPO2, THBS3, NIPA2, STIM1, SLC38A4, NUP88, MAT2B, GRB10, PSMB3, ADD1, CEBPD, EIF2B1, RSAD1, LRWD1, RCC2, RAD23A, NUDT15, GART, SPECC1L, XYLB, EXOSC5, OSGEPL1, QPCT, ZNF467, PARD3B, H2AC6, PDLIM3, ZNF711, CLDN4

Column: 41418_2024_1333_MOESM3_ESM.pdf-54-CILP2
Genes (40): KDM2B, RHBDD3, WDR11, AGPS, PRRX1, NUP160, ELAC2, NDOR1, INPP5D, TRAF5, PHAX, PROCR, ITGBL1, ATP5MF, APOL1, AKNA, SSH3, MYL6B, KLHDC7B, TONSL, MIEN1, KIF1A, CNKSR3, ZNF117, BAG3, LAP3, RAB31, CASP1, ETFB, SLC2A11, PDIA6, SLC7A7, PKP2, PDXP, PNP, CNOT7, HECTD4, NACAD, KDM1B, POLA2

Column: 41418_2024_1333_MOESM3_ESM.pdf-55-ST8SIA1
Genes (37): UBXN4, LRIG2, PCDHB14, TOR4A, WDR46, ESF1, CBLB, UTP20, IRF2, UBQLN4, GAL, WFDC1, WNT9A, PXYLP1, TEDC2, ATAD5, IFT25, PTGES2, MICAL1, ATP6V0A1, JUNB, FKBP14, MGAT1, LGR4, ADM2, RPS25, GEMIN4, INTS14, DNAJC3, RDX, SMAD6, ATF5, DMPK, ZNF773, INTS6L, IK, BNIP3L

Column: 41418_2024_1333_MOESM3_ESM.pdf-56-ZNF471
Genes (41): SLCO4A1, DNAJA2, CBX5, MRPL51, MAN2B2, SLC9D1, MTMR4, LEMD2, PKN3, CASP3, EIF2D, XRCC3, FCF1, MAP3K5, HPRT1, EPHA3, PSMC1, PKN2, RPUSD3, SMU1, FOXM1, TSPAN10, POLR3E, TINAGL1, GPD2, HNRNPA3, MGME1, RHPN2, GDE1, RNF112, G2E3, BBS10, IDH3A, ADAMTS12, C11orf98, MTAP, CDC42SE1, ADSS2, TSPAN4, KMT2C, RABAC1

Column: 41418_2024_1333_MOESM3_ESM.pdf-57-PPP2R5D
Genes (41): SLC2A9, ERCC5, CLEC11A, FNDC1, RTF1, SLCO2A1, SMARCE1, UBL4A, PARP2, MCCC2, TECPR2, ATP5PO, TMEM181, SLC33A1, RIMS3, SETD3, LPIN2, ATRN, CACTIN, FZD6, EPS15L1, NXT1, TXLNA, SLBP, CAMK1, HECTD3, HHAT, EIF4A3, PYGL, GLUD1, TIMM50, KIF24, IFRD1, GNL2, COG6, CYRIA, DORIP1, NAA15, RPL34, YIF1A, DDR2

Column: 41418_2024_1333_MOESM3_ESM.pdf-58-MAN2A2
Genes (39): RNASEH2C, BLTP2, MDN1, JKAMP, C11orf96, NISCH, LRRC58, ATP2A2, SLC25A11, PRMT5, GALM, CAMK1D, HDAC3, FHOD1, BTN2A1, SSBP2, MALSU1, MAGEL2, TNFRSF10A, DAXX, XAB2, SLC5A6, RRBP1, VAPA, TNFSF10, KDM3A, TRIM66, ZNF90, SLC22A17, EPN2, PDP2, POLA1, PLGLB2, GPR155, AMPD2, GPR180, FLRT2, RAD54B, NUP155

Column: 41418_2024_1333_MOESM3_ESM.pdf-59-XPO7
Genes (40): H2BC12, DYNC1I2, DHRS7, SLC25A20, SLC6A16, GSTM4, SLC38A6, NCAPD3, HPS6, MTHFD1, C5orf24, BCL6, MELK, MXD1, WDR20, PRR5L, MRPL11, AIMP2, ZBED4, RWDD4, FBXO22, COL22A1, CDAN1, ZNF593, MCRS1, NSD2, RASA3, RELL1, FAM216A, LRP6, LURAP1L, XBP1, GLI3, FHL2, GLI1, BAG1, PNPO, UNC50, H2BC21, TCEAL3

Column: 41418_2024_1333_MOESM3_ESM.pdf-60-NOM1
Genes (40): ETV1, EMP1, SHC3, ACE, CYB5D2, THBS2, ITGB3BP, FBXW7, THOC7, POLR1F, PPIL1, CCDC102B, ZWINT, VAMP1, CUTA, HCFC1R1, PPP1R12B, CNOT12, GPAM, ANKRD27, SEPHS1, TM7SF3, BCAR3, DDIT4, MRPL9, DHX33, ORC6, DNAH1, PSMA3, FAM234B, PLEKHA6, EXTL3, PITRM1, PRKCD, HIVEP3, EPB41L1, DNPH1, AHRR, TSPAN18, HGH1

Column: 41418_2024_1333_MOESM3_ESM.pdf-61-PUS7L
Genes (41): FIBP, PLEKHG2, NEURL2, MSH6, CCHCR1, PDHA1, AVIL, RETSAT, PHLDB1, YTHDF2, NKRF, SIK1, EMG1, ZNF654, EOGT, CFAP97, DDX50, ZNF608, PTPRU, ANO4, SETD5, COL11A2, ARAP3, DENND2A, NDFIP2, GAL3ST4, DCTN3, SETD2, PSPC1, EIF2S2, PSMC5, FBXO43, CCDC25, EIPR1, AGT, COPS7A, C1QTNF2, QTRT2, NT5C3B, SOX11, PSMD13

Column: 41418_2024_1333_MOESM3_ESM.pdf-62-SNX19
Genes (40): PCNT, TATDN2, TENM2, ACAT1, SERTAD2, WDR12, GUCY1B1, NICN1, RAC2, NOP58, DARS1, DAD1, PCK2, IP6K1, USP39, EXOSC3, CILP, PRKAB2, CBS, CCDC137, WDR76, BRCA1, METTL13, ACVR2A, CRYZL2P-SEC16B, ROGDI, FAM229A, CENPU, CAD, ANKH, NBAS, TRA2B, SNRNP25, CCNB1, PHRF1, ASXL1, AP3B2, SMAGP, KANTR, SPDL1

Column: 41418_2024_1333_MOESM3_ESM.pdf-63-TYMP
Genes (41): ARHGEF25, PRIM1, TPBG, SDC3, ZDBF2, CACNA1C, TIAL1, PSMB7, ZNF667, MAB21L2, WBP11, THSD4, PBK, MYD88, IL11, YOD1, APBA1, NCBP1, TXNDC16, MBD1, RGS11, ARHGAP42, MBNL2, DNAJC1, SIL1, CLDN1, PFKFB4, LMBR1L, CLCN3, NOMO1, BAMBI, MSTO1, RAD54L, PLAGL2, MRPL23, ABCB8, AURKAIP1, PPP1R26, SND1, CRLF3, BTN3A3

Column: 41418_2024_1333_MOESM3_ESM.pdf-64-WDR5
Genes (40): GLI4, ADK, MCAT, SLC13A3, C18orf32, SLC71A1, BAIAP2, FBXO21, MTMR2, L3MBTL2, CDC45, ZNF385A, CBX2, XRCC1, FAM120C, TANC1, RECQL, LAMA1, MBD6, CAPN3, POP7, ASL, NQO1, TMEM127, TPMT, IFITM3, PRDM4, GTSE1, ITPRIP, C2CD2, PAFAH1B3, PPA1, GGCX, SLC39A13, CASP8AP2, GPRC5A, LMO4, FIGNL1, C1QTNF5, STPG1

Column: 41418_2024_1333_MOESM3_ESM.pdf-65-ATP5F1C
Genes (39): MMP23B, GAREM1, OSBPL7, PARVB, MEX3D, POLQ, TIMM8A, CLPP, CFLAR, GNG10, RGS20, LRPAP1, DCTPP1, OPA1, AJM1, ADAMTSL2, DDA1, STOML1, LMNB1, PCNX1, EIF3I, EDEM1, MRPL19, PCBP2, FXR1, E2F8, NOP56, HAUS6, CPNE7, PEG10, SETBP1, ANKRD17, TMEM63B, BCL7B, RIOK2, NUP50, CERS6, SLC12A2, SPECC1

Column: 41418_2024_1333_MOESM3_ESM.pdf-66-ACIN1
Genes (42): NFIB, THEM6, HEATR1, RIMKLB, SNRPD1, CDC20, VCL, EARS2, ENTPD7, FAM227A, FAM131A, FES, MTA1, SYNGR2, NCAM2, DDX24, RASA1, DNAJC18, LARP4B, TPD52L1, GFPT2, NECTIN1, GPR137, TMEM130, EDA2R, ITGA1, ATF6, NOC2L, PRDX2, SF1, ITPK1, FARP2, IMP3, PARP1, STAG1, TRIM58, PAK1IP1, CES1, GTF2H5, EGR1, PAQR4, SNRPG

Column: 41418_2024_1333_MOESM3_ESM.pdf-67-PAPLN
Genes (42): ZNF274, PRMT7, ITGB1BP1, WDR4, ABCF2, PLEKHA4, CRYAB, TTC39B, CHCHD3, DDX31, OSTC, SLC2A4RG, PCDHGB4, RIOK1, DENND5A, AMT, ZNF532, UROS, BAHCC1, PCDHGA4, UBALD1, SERPINH1, GTPBP6, FLCN, PSMD1, WRNIP1, SPAG7, RUFY3, PEPD, RNF4, CES2, DNAJB12, DRAM1, ELP2, CBX1, FH, BTN2A2, ATP11A, CTH, GPN1, TGFBRAP1, EXO1

Column: 41418_2024_1333_MOESM3_ESM.pdf-68-PRICKLE2
Genes (41): TUB, MFN2, HAPLN1, MRPL24, FBF1, NDUFAB1, CHUK, RBBP8, ISLR, KIF23, DYNC1LI2, NSA2, NEURL4, PID1, KRTAP1-5, PLXNA2, CANT1, PI4K2B, ETHE1, TMEM45A, ANXA7, NPM3, PLK4, DSN1, RAB35, LRRK1, LMF1, STIL, SLC49A4, RNF217, BRWD1, TRIM38, EIF2B2, CDCA8, ARHGEF10, KLHL5, KEAP1, ALYREF, PLAUR, ADIPOR2, PPM1F

Column: 41418_2024_1333_MOESM3_ESM.pdf-69-SNRPB2
Genes (39): CDH24, PUSL1, WDR90, NDUFS2, DLAT, HNMT, MLEC, TMEM185A, RACGAP1, SRSF3, AATF, CHST2, CELSR1, CBR1, BTBD19, YIPF6, MBTPS1, PTBP1, LRRC8A, GUCD1, MAGED2, NABP2, GRAMD1A, SPATA13, WDFY1, CPAP, SLC39A7, PHACTR4, RPS21, METTL26, AFG3L2, FAM156A, RPE, ADPGK, CEP97, ZFP36L1, MED27, RRP1, MPP4
